Paper: PMC1326245
Gene lists read by software from the paper's tables and supplementary files (Rummagene). Names were converted to human gene symbols, whatever the organism studied; row order is not kept.

Column: gkj424.nxml--SWISS-PROT_TrEMBL_ID
Caption: Sequences of 10 human SR proteins (**Table 1**)  Frequencies of disorder- and order-promoting residues in SR proteins and RS domains as compared with the human proteomeSFRS1SFRS2SFRS3SFRS4SFRS5SFRS6SFRS7SFRS9SFR11Q9BRL6
Genes (8): SRSF1 SRSF2 SRSF3 SRSF4 SRSF5 SRSF6 SRSF7 SRSF9
